Source: Rummagene, which extracts columns of genes from supplementary tables. Genes are given as human symbols even where the study used another organism, and not in the table's order.

Genes (837): ATG3, EIF6, PEX16, DUSP5, S100A6, TSR3, ANAPC13, SRRM2, HES1, RPS4Y1, PLCD3, ABCA13, CALM3, RHOV, NBEAL1, IFITM3, ADIRF, ZNF397, GBP5, SLC44A4, PSCA, SQSTM1, MT-ND5, LCOR, HSPH1, ATP5F1D, ZKSCAN1, ABO, EAPP, SNX9, SPINT1, GAK, CARS2, TMPRSS11D, POR, FAM3B, CD99, DNAI1, ACTR3, MMACHC, SAR1B, PLAAT2, CIRSR, PRRG4, KLF5, TMPRSS4, SPRR2E, MT2A, ACAA1, HSPA1B, NHERF2, ACBD3, CNTRL, SNRNP200, AK2, PTGES2, TM9SF2, CCDC66, CCN2, SENP6, ATXN2, SERPINB2, S100A4, PRRC2C, PALLD, SPINK5, GSTA2, GPRC5A, MT-CO2, IQGAP2, TRAPPC9, KLK13, SPRR2A, DRC3, SYAP1, GALNT12, BMAL2, DIO2, H2AZ1, FGFBP1, CFD, GOLGA3, IFNAR1, NME7, SAMD9, RBM3, MPRIP, SERPINB1, MUC21, PDCD11, RPL37A, PIP, DAAM1, TPPP3, DUOX1, RPS12, MCU, HM13, RBM19, IFIT3, CAMK1D, SPRR2D, DENND11, DDIT4, SLC25A3, RPL11, ERMP1, HMGCS1, ATF3, MAP3K13, ST8SIA4, OGT, BAG1, CRNN, DUSP1, ZNF226, CD63, SF3A1, MUC5AC, SPRR1B, GNAS, PHB2, IL13RA1, RPL32, SYT5, HLA-DRB1, RSAD2, EPN2, S100A10, CTCF, CTSD, ERLEC1, MRPL49, PSMB6, TEKT1, CLK2, PPP6R3, TMT1A, INSR, ALDH1A3, BTN3A2, AHNAK2, EWSR1, EFCAB12, RPL6, BACE2, RPS15A, SWAP70, IFITM1, TDG, F2RL1, MT-ND6, GON7, SEC14L3, TBC1D8, ZBTB7A, FYB2, GNB2, ATP12A, RARRES2, DDX60, MAGI3, SLC35A2, RSBN1L, GALNT5, TACC2, KRT19, APRT, NQO1, ADNP, DYNC2H1, CPEB4, VCP, TJP3, ADGRG1, RSRP1, TNPO2, P4HB, FOXA1, NISCH, N4BP1, A4GALT, MUC4, METAP2, DEF8, SAFB, FMO3, SMIM5, GFM2, NFKBIA, OAS3, NUCKS1, LDLRAD1, WDR90, UBE2E1, PSMD3, PPP1CB, PCDH1, KPNA3, MT-CYB, CFAP69, YARS1, MYADM, PRR14L, PITPNM1, SGK1, C9orf78, SF3B2, B3GALT5, SPEN, RNF213, MVK, TES, ZBED1, CFAP263, SLC26A2, HNRNPK, EIF5, PIGR, VCF2, ATAD2, TUBA1C, CEP250, TRIM16, GLUL, ANO10, CEP104, NARF, RRAD, TRIM29, SPAG1, GBF1, TMEM123, TYMP, GORASP2, DZIP1, TENT5A, IFI16, TSPAN14, RBM33, MYO5B, PERP, B2M, SYS1, MVP, PTMA, PCBP2, CD74, UPF3B, ORMDL1, SLC2A1, IRS2, PARP9, SCGB1A1, CCT7, DNAJC3, HSPA9, ZSCAN31, RARRES1, CLU, OGFR, RHPN2, ITPR1, RPS15, TXNIP, DDR1, ASRGL1, DZIP3, CEBPB, ANKRD36, HK1, MTUS1, CDCP1, TAF7, ATF6, HIVEP2, RAB14, BTAF1, IGFBP3, CLDN7, CIART, NDUFB7, METTL5, KRT8, LETM1, MSMB, CELSR1, GTF2A2, PER2, RPS19, SMC4, ERBB2, ZFYVE16, ELK3, LTAP1, PITPNA, TMPRSS2, WFDC6, SLC16A9, NLRC5, OMG, SLC39A7, ARRDC3, LCORL, LRRC46, CFAP210, NDFIP1, EEA1, MXD1, VCAN, ALDH3A1, CLOCK, HSD17B13, SPATS2L, COQ9, NAA50, PSME3, VSIG2, STARD10, TUBB, KLF4, CD59, BAZ1A, LDLR, AKAP13, RPS13, AHNAK, RALBP1, TIMP2, RPL27, CES2, FRMD4B, SPAG16, S100P, OASL, PER1, OXTR, PPA1, NCF2, H3-3B, PPL, CLASRP, CSRNP1, RACK1, CA12, PPP1R10, CAB39, ZBTB38, RPS6, HNRNPH3, EFHD2, MX1, CTSH, TCN1, PGM2L1, SFN, POMT2, LMTK2, MT-CO3, IL1RN, STAT3, ALDH1A1, DENND2C, EIF3B, TRMT44, FAM177A1, TPT1, USP39, BICDL1, EPS8L2, RPL27A, SELENOF, SUN1, ARL3, KRT4, SDCBP2, ATP5PD, MYL6, KRT6A, IQCB1, MEA1, PTP4A2, EVI5, RPS27, TFCP2L1, HLA-DQB1, GSR, PSMD1, IFI44L, WNK1, KRT23, CLHC1, KHSRP, PSMD11, CRYBG2, MPC1, KRT24, COX6B1, KRT18, LSM8, TMEM106B, DDX3Y, ST6GALNAC1, USP46, CFAP36, FAM219B, BRD7, ABHD5, F3, RIOK3, HLA-E, FEM1A, PKP3, MYCBP2, PLK2, ABCC1, ESRP1, GAN, ISG15, EPC1, PDZD8, SCO2, GLYR1, MT-ND3, NRBP1, RBM17, EGR1, PPARGC1A, PPP1R7, PLEKHM2, EZR, ARPC5, C1orf116, SCEL, MT-ND4, RNH1, GABRP, CANX, ZFAND5, UGDH, IFIT2, ZCRB1, ABHD11, RNF19A, NAV2, PRXL2A, SRGAP3, TNNI2, PHIP, TSPAN1, NFIA, FOXJ1, SLC4A1AP, RAB5IF, SAA1, SUGT1, PUS1, FAF2, CD24, UGCG, TTC9, BEST4, IGF2BP2, TRIP10, PHF3, MACC1, ATP6V1G1, CCDC39, NUDT3, MT-ND1, EPHA2, CCNO, FAU, PPARGC1B, CBX6, BCAR1, DOCK1, FXYD3, MMP10, SAA2, LRP8, FCGBP, CEP83, CEBPD, CHD2, PTP4A1, ZBTB4, ITGA6, AKR1C2, MSH3, MT-ND2, CDC5L, BUB3, MFN2, EPS8L1, HLA-DRA, PGD, MARVELD3, CACFD1, FAM111A, SPG21, TP53I11, CAPN5, RHOA, EBP, PLEC, CCP110, CAPZA2, ATP6V0B, CCDC40, ZNF292, IER3, CTSS, XRCC5, STK36, KDM5C, RPS24, PARP14, DIS3, MRPS26, FUS, CCDC171, CDC16, ANXA11, TCP1, CEACAM6, GCHFR, SLC25A36, PYGL, DOCK6, LRRC34, NACA, GRAMD2B, SLC37A1, ZNF664, LGALS8, MT-ATP8, CCNI, HNRNPA2B1, AFTPH, LMNA, NUP50, TRIM24, SERINC2, EIF3E, DNAJC21, ANKS1A, KIF27, TXNL4A, ANKRD11, VRK2, COMMD2, HTATSF1, SMAP2, PTPRT, SLC7A11, DDX17, NPEPPS, MINK1, CLIP1, RHOC, PLEKHA5, TSPAN15, MAP3K8, SUPT6H, ST13, AQP3, PPP4R2, SLC25A5, CEACAM1, C6orf132, AK9, CYTH1, MPV17L, RPL37, TLE5, ELF3, SPTSSA, MRFAP1L1, MED13L, HLA-DRB5, USP8, GPR162, ABHD2, SPR, DUS1L, ECI1, ZC3H15, HERC5, LY6D, ZMIZ2, CCPG1, ZC2HC1A, HECTD4, PLSCR1, THOC2, OS9, PPIL6, OTUD7B, NIPAL3, CREBBP, ENKUR, SLC4A11, BMPR1B, TMX3, KRI1, MTDH, PNRC1, FAM216B, NTN1, RDH10, TRIM8, RAPGEFL1, RAB9A, MDM4, CABIN1, YWHAE, MROH1, CCDC186, TOR1AIP2, PTPN13, LMO7, DPM2, KRT7, ARID4B, DNAI4, SLC12A6, MEPCE, OSBPL6, RPP38, RPL7L1, ADGRF1, AUTS2, CYP1B1, JMY, TCEAL3, POLR2B, PRKAR1A, HNRNPA1, BAZ1B, IL6R, SDC4, HSPA1A, SLC25A24, SLK, TRAP1, PFKP, PLAT, SLU7, PELP1, LGALS3BP, CEACAM5, PEA15, LY6E, ZFC3H1, REEP3, SPMIP6, RAET1E, ANAPC5, TNFRSF12A, INTS3, LUC7L3, PTPN3, LGALS3, SPINT2, EIF5A, CHP1, LRRC43, PPP6R2, CFH, TUBB4B, KTN1, SPRR3, ZFYVE21, ARHGAP5, HLA-DPA1, MTURN, FOSL2, MED15, ACTG1, IFI27, ARHGDIA, MLPH, RBIS, CHD4, SELENBP1, LPCAT4, FLNB, S100A14, RBP1, TMEM160, SMAD4, CSNK1D, GBP3, ATP5MJ, RPS27L, RSRC2, CHCHD2, DDX60L, TNFSF10, NTS, SNAPC4, DDX24, EMP1, GRM7, CCDC80, CMPK1, NWD1, GFUS, ACAT2, MT-ATP6, PTBP3, CCDC6, ERCC3, ZNF316, IRF1, TXN, UBR4, TNFRSF21, TOP1, UBE3A, CD200R1, TSGA10, ID1, CAMLG, DNAI2, RASEF, B4GALT4, MYOF, HES6, BRD8, FASN, UNC93B1, PKN2, MUC1, RELCH, ANXA5, TBC1D9B, IGFBP5, SSR3, BSPRY, EFCAB10, CBX3, AEBP2, BLTP2, RPS4X, HDAC9, NARS1, ADH1C, EIF4G2, TEX26, CCDC74A, TNFAIP3, TAGLN2, LRRC8A, DNAJC15, TMBIM1, PHYKPL, TNNI3, RABL6, RSL1D1, WFDC2, RPS21, CHD1, ALOX15, TP53BP1, CFB, SLPI, DPM3, CPSF1, NUCLEOLIN, DNM2, S100A9, OAS1, CCND1, TMEM231, ITPR3, ZNF141, XBP1, FABP6, SLC28A3, MRPL3, CDKN1A, ACTB, IFI6, DOCK5, COX7B, EIF2AK2, MRPL41, AQP5, SEL1L, SH3GLB1, CIRBP, DSP, FDPS, CD82, LRRFIP1, PRPF8, EFHC2, MLEC, DNAAF8, TACSTD2, IRF2BPL, BEST1, MEF2A, COMT, FUBP1, RASSF5, RNF19B, ATP2B1, HMGB1, SRSF7, MAN2C1, PSMD2, ACTN4, COX8A, REEP5, GDI2, PRDX6, HINT1, UQCR11, SSBP4, UBP1, PLCB4, CCDC57, ECRG4, KLF6, CGN, RABL2B, CDK2AP2, LIMA1, ASAH1, MAP1B, PER3, RPL36, B3GNT5, LCN2
Column: mmc5.xlsx-Sheet1-log2_fold_change_between_SARS-CoV-2_RNA_cells_high_positive_values_and_matched_bystander_cells_low_negative_values
Caption: a conserved anti-viral response and common features that facilitate or restrict infection (Figures 6B–6D, **Table S5**)  Table S5. Common differentially expressed genes between SARS-CoV-2 RNA+ cells and bystander cells, related to Figure 6

Genes (55): PSAP, CHST9, IFI27, ADH1C, F3, VMO1, EGR1, MCL1, B2M, ALDH1A1, SOCS3, PIK3R3, PRRC2C, KIF21A, CDKN1A, TTC3, JUND, NIBAN1, FOSB, ATRX, NEBL, ACTG1, SHISA5, SORL1, S100A6, AGR2, IFITM3, CD74, SYNE2, DDX5, KITLG, CSDE1, ATF4, CYP4B1, TNC, HLA-E, HLA-C, CHL1, H3-3B, HLA-DRA, GOLGB1, HLA-A, MUC16, HLA-B, ELAPOR1, TSHZ2, CALM1, HSPA5, UGT2A1, FMO2, ZFP36, TUBB4B, FN1, XAF1, SERPINF1
Column: mmc3.xlsx-Basal_Cells-Unnamed_6
Caption: between control WHO 0, COVID-19 WHO 1–5, and COVID-19 WHO 6–8 groups (Tables S2, **S3**)  Table S3. Differentially expressed genes between cell types from control WHO 0 versus COVID-19 WHO 6–8 (severe), related to Figure 3

Genes (432): HLA-DRA, UQCRQ, ZNF664, LRP11, CDKN1A, TCTN1, CIB1, SERP1, COX4I1, RIBC1, POLR2I, ATF3, HNRNPF, JTB, SMAP2, HACD3, ARMC3, DYNC2I2, IFIT1, CYB5A, HLA-DRB1, HLA-F, GSTP1, HLA-B, NUDC, HSBP1, PPDPF, TUBB4B, CCDC69, TUBA1A, CNDP2, ALDH3A2, STIP1, TMEM190, HSPA1B, OAZ1, RTN3, COX7A2, CFAP144, ERG28, CCDC33, SLPI, STOML3, CIBAR2, SAA2, CD24, DLEC1, COX8A, RAB11FIP1, ENPP5, SAP18, METRN, H2AJ, ANKRD36C, SLC27A2, TMBIM6, SELENOW, CYP4B1, HLA-DPA1, RUVBL2, LRTOMT, GNAS, HSPD1, MAP1A, LAP3, HSPH1, PABPC1, YWHAB, MGAT5, C11orf97, PTGES3, ATP5F1E, GDI2, TBC1D8, ARL3, RAB36, NLRP1, BAIAP2, UFC1, TUFM, CFAP53, TMEM59, MID1IP1, EIF4G2, ANXA1, GON7, YWHAE, CFAP90, IK, CCDC170, PPIL6, IFT22, HSPBP1, CD9, TACSTD2, PKIG, JUN, IFI6, DNPH1, CFAP95, ATP5IF1, ERICH5, IFI27, APBB1, MGLL, CSDE1, THRAP3, TMT1A, DYNLL1, ATP6V0E1, CTSD, BAIAP3, LRRC46, PSCA, MAP6, PTTG1IP, CCNI, NUPR1, SPR, H3-3B, NFE2L1, CLXN, RSPH4A, PLPP2, ODAD4, CROCC2, SYS1, CDS1, NME5, CD164, AZIN1, PRDX6, OSCP1, CST3, SAA1, DNAAF11, SMIM22, CFAP298, DNAJB1, LRRC74B, CTNNA1, HSPA4, S100P, UBE2H, AGPAT3, NWD1, PDIA6, COX7B, GADD45B, ATP6AP1, FTL, TM9SF2, CAPS, POR, BASP1, CCT2, ARLN, SPA17, DZIP3, TEKT1, DNAJA4, EFCAB10, KRT18, KLF6, ANXA2, ECRG4, CALR, CSTB, SOD1, CYP2S1, TAGLN2, DPCD, KIF5B, DSTN, PSENEN, SAMHD1, TSPAN1, HLA-A, ABCA13, SRI, MBOAT7, TMSB10, XBP1, IPO11, SLC44A4, DRC10, CKB, MORN2, TNFAIP2, SCGB2A1, ERP29, GSTA2, MPC2, AHNAK2, KRT19, CARS1, KIF9, HSPA5, LDHB, AHNAK, DNAJB2, SLAIN2, ZMAT2, CALM2, TPPP3, UBA52, NAT14, ARF1, TUBA4B, ATP5MK, ISG15, DRC1, SMIM14, SNTN, TNFSF10, VCP, ATXN7L3B, CHCHD10, EEF2, JPT2, MT2A, LRPAP1, COXFA4, SKP1, SF3B2, TIPE1, MX1, KRT8, ZNF106, SRP14, MAPK8IP1, LRRC10B, KIF3B, MLEC, STK33, HINT1, S100A10, NELL2, UQCR11, VWA3B, PLEKHB1, PSMB5, PSMD2, FAU, RAC1, CAPNS1, CC2D2A, MTCH1, TLE5, PKM, ZMYND10, CDHR3, LDLRAD1, CCN2, ALOX15, RTN4, SQLE, RIBC2, ATP2A2, ENKUR, CCT7, CYB561, DNAJA1, BDH1, NQO1, MORF4L2, SPATS2L, SHROOM3, NHERF1, FAM229B, TSPAN3, ATP5F1B, IDH2, PPP1R16A, IGFBP5, CD59, RSPH3, IQGAP1, EDF1, GPX4, ENSA, VAMP8, CCT3, GAPDH, KTN1, SPAG6, HNRNPC, STRBP, CIMAP3, CLCN3, SPTLC2, SARAF, HOMER2, AGR2, HOATZ, GOLM1, MPV17L, ARSD, CETN2, P4HA2, TPT1, PEBP1, TYMP, FXYD3, RSPH1, HSPA8, FDFT1, PPP1CB, SPMIP6, EIF1, SSB, HDGF, UBL5, HLA-C, CFAP300, UGDH, GBP3, HSP90AA1, SLC7A2, XAF1, CNPY3, CFAP276, CCT6A, PTPRN2, STAU1, HSP90AB1, SSBP4, TXLNB, SLFN5, COX5B, CYSTM1, MORN5, ROPN1L, DAD1, OMG, DYNLRB2, CAST, DNALI1, MUC15, UBC, OSBPL6, DBI, PTPRT, LGALS3, SERF2, IFITM3, CFAP45, UQCR10, COX7C, CD74, B2M, FRMPD2, IL5RA, CHST6, SPATA18, TPRG1L, IFT57, ACACA, ABHD2, TSC22D3, HSP90B1, LAMC2, HLA-DRB5, WFDC2, GET1, CCDC80, LCN2, P4HTM, HLA-E, ICMT, ACO2, CANX, CAPSL, PARK7, RBM3, UBB, IGFBP2, GPR162, PBXIP1, PROM1, LDLR, COBL, HSPB1, MYL6, PTPRF, CFAP36, MS4A8, BTNL9, PDCD6IP, S100A6, CIMIP1, TSC22D1, ATP6V1D, COPS9, UBXN10, FKBP5, PSAP, UCP2, GUK1, CFAP263, CFAP126, CLSTN1, RUVBL1, ERGIC3, MRFAP1, PSMB8, GDE1, TSTD1, DHCR24, FTH1, C3, INSIG1, PSMC5, ABLIM1, TMX4, CALM1, AHSA1, SEC62, HDLBP, PIERCE1, FAM216B, S100A11, CCT5, SCO2, LGALS3BP, ELOB, UPF1, ALDH3B1, DHRS9, KIF21A, CLDN3, ENAH
Column: mmc3.xlsx-Ciliated_Cells_all-Unnamed_6

Genes (128): DSTN, YWHAE, TMSB4X, CD55, DNAH5, TMEM190, UQCR11, UBC, ATP5F1E, HLA-C, WFDC2, FTH1, HSPB1, PKM, S100A14, COX4I1, TNFAIP3, TACSTD2, CAST, ACTB, UQCRQ, CDKN1A, ATF3, ELF3, MYL6, CLDN4, HLA-B, COX7C, PPP1CB, CLINT1, CSTB, BPIFA1, H1-0, DNAJB1, GDF15, FOS, FTL, S100P, SERF2, KRT23, HLA-E, TMSB10, HSPA1A, LGALS3, MACC1, ATP5MG, TM4SF1, SAT1, RND3, KLF6, IFI6, ALCAM, PPP1R15A, MUC1, COX6C, PARP14, COXFA4, MAL2, PSCA, JUN, CXCL8, GBP1, F3, HSP90AB1, CALM1, S100A11, ACTG1, HEBP2, NFKBIA, EIF1, SLPI, IRF1, GSTA2, GAPDH, COX7A2, KRT7, SKP1, S100A2, SQSTM1, KRT8, PSAP, ABLIM1, LCN2, HSPA8, CD63, HES1, HLA-A, IFI27, COX7B, S100A6, NCOA7, COX6A1, HSPH1, ANXA2, SAA1, CALM2, CANX, SAA2, TXN, KRT17, ATP1B1, YWHAZ, S100A4, HSP90B1, COXFA4L3, HSPA5, AQP3, TPT1, TPM4, DUSP1, SOD2, KRT18, GLUL, HSP90AA1, SPATS2L, ANXA1, H3-3B, PABPC1, KRT19, RAB11FIP1, S100A10, EZR, ITGB8, CAPN2, AGR2, MYL12A, SPTBN1, CD74
Column: mmc3.xlsx-Developing_Ciliated_Cells-Unnamed_6

Genes (1832): GLG1, LAMB2, HLA-DPA1, A4GALT, HDAC2, EPRS1, GCNT3, CMTM6, ERICH5, PSMB3, CTSH, GGT6, HSBP1, SERINC2, UQCRC1, SLC25A39, APOL1, CAPNS1, SH3PXD2A, CCPG1, SECISBP2L, PSMB4, SYNJ2BP, PLAAT4, SRSF7, SUCLG1, SMDT1, CTSA, YWHAG, ST14, SNRPD2, ATP6AP2, ECHDC1, RAB27B, COX5B, RAB37, SEL1L3, TP53I3, ALDH3B1, CPNE3, PLPP5, TERF2IP, TMEM125, ATP9A, ECI1, RNF10, PSCA, PYURF, CD63, DDX5, SEC62, PSME1, PRR15, MACROH2A1, CYBA, ZCRB1, SSR3, SLC50A1, COPG1, HOOK1, SDC4, HDLBP, CNN3, DUS1L, PDIA6, CLIC6, SASH1, ZMPSTE24, ZNF652, SPG21, CACFD1, KIAA1191, COXFA4, NDUFB9, CHURC1, TPRG1L, NDUFA13, PNKD, HSPD1, MAPRE1, AKR1C3, ARF4, XRCC6, TMBIM6, ATP5MC2, SCIN, WDR13, NDUFB5, ARHGDIB, VPS35, SACK1A, LMAN1, PGD, HM13, DAD1, AUP1, MUC4, SLC25A3, RAB11A, VTI1B, CDC42BPA, EIF2AK1, MSMB, PDLIM5, RACK1, PTGES3, CLDN7, CHD4, TNIP1, TSC22D1, CERS6, LMO7, GPS1, CWC15, MPV17L, SCYL1, YBX3, MPC2, EHF, TTC1, HSPB1, ME1, GNS, PTBP3, OPTN, POLR2E, HSPA1A, STOM, SPTY2D1, DHX29, NCOA4, SYNGR1, TC2N, SEC24C, PSMB8, GNE, HECTD1, COX6A1, EI24, DYNLRB1, S100A6, HNRNPR, ARSD, SET, PAPOLA, SEC11C, GDI2, SLC39A11, ANXA11, PAQR4, NHSL3, TSPAN6, TNFAIP3, NDUFB6, PRRC2C, UBE2D3, RRBP1, HERPUD1, SMARCC1, SLC12A2, ZNHIT1, GGNBP2, CYB561, STARD10, UGT2A1, RAB1A, EIF3K, ATP6V1E1, IFIH1, NUCB2, ACSL3, EIF4B, SERP1, CEACAM5, NOP10, TMEM9B, HNRNPUL1, CD59, EMC4, CD81, RAC1, IFITM3, UBE2K, ALDH9A1, F3, JUN, RAB5A, GOLGA7, TUBA1B, TXNL1, HEBP2, POR, TLE5, CD74, LRP10, GFPT1, KRT13, CYC1, EEF2, IDH1, METRNL, PSAP, LIPH, FLII, PTPRU, RNF20, RBM47, WASL, SERPINB3, DDOST, NSFL1C, GRN, BLTP2, PHB1, FLNB, MTDH, GNA15, PPM1G, UQCRC2, C12orf57, AHCYL1, SLC35E1, CDK2AP2, SCRIB, GADD45GIP1, CEBPD, ATP6AP1, NR2F6, TMEM219, COX7A2, CTSC, NDUFB7, LARP7, KPNA6, SPINK5, VWA1, CHP2, MORF4L1, CHST6, PHPT1, BCR, BTF3, TSPYL1, ZMYND8, OAT, CD82, C1orf122, ID2, NMRAL1, MAFF, ENC1, IBTK, STT3B, APLP2, DDB1, NPDC1, GDPD3, LTAP1, RNPEP, SGPL1, PMVK, DFFA, TUFM, CD24, SCO2, DDRGK1, GSTA1, NAA38, CKAP4, TRIP12, IRAK3, ESRP1, PTP4A1, ALPL, PYGB, TUBB2A, RABL6, TBC1D9B, TAX1BP1, VPS37B, CUTA, DCTN2, LAMTOR1, SLK, SLC40A1, BROX, TJP3, SACK1E, MTURN, CIB1, GDE1, MYO1B, KLF5, LAMTOR4, HDGF, ERGIC3, FIS1, KDELR1, CTSS, SERPINF1, LIMA1, STS, GOLPH3, RABGAP1L, TPM3, EPN3, HMGN3, CHCHD2, SLC44A2, HSP90AA1, SNU13, NAXE, MX1, MPZL1, SIVA1, UBA1, MAN1A2, GNB2, CXCL1, SELENOW, TPT1, FDFT1, NENF, PDLIM1, PSME2, GNA11, TSPAN3, PARK7, MTCH2, OS9, GSS, TMEM258, CASP3, PRMT2, SOX4, PGRMC1, MLF2, NDUFB1, NDUFS6, AKR1A1, BCAP31, HMGN1, UPF1, DUSP6, TMSB10, MYL12B, ITPKC, TP53I11, SUN2, PDCD6, RNF187, SOD1, FUCA2, MIMS2, ARL6IP5, NEDD8, CXXC5, AARS1, PDIA4, NONO, NFKBIA, IFI16, MTPN, NIPSNAP1, SRPRA, ATF4, YWHAZ, ARL8B, PCBP1, MAGT1, MDK, PIGR, SNX3, DBI, CTNNBIP1, ATP8B1, CTNNA1, GABARAPL2, ACACA, KIAA0513, ASPH, AGRN, HNRNPU, AURKAIP1, ILRUN, PPP1CA, HINT1, TMOD3, MGLL, TGOLN2, CAPN1, BAZ1B, PSMC4, ANPEP, SPRR3, DCAF7, VDAC1, ABHD2, PRDX6, PTGR1, PEBP1, ELOA, S100A10, H6PD, CAPN2, TMC5, SNX17, MUC16, ST6GALNAC1, CD55, BST2, FAM114A1, DHRS9, ATG101, PPIB, TOP1, HLA-E, SSU72, TIMM8B, OTUB1, CXCL16, HMOX2, ALG3, CA12, FYCO1, ELF3, SLC35C1, ELOVL5, SLC25A5, EYA2, TUBA1C, ADIPOR2, YWHAE, TACC2, TXNL4A, SRSF3, MTCH1, RAD23A, AK2, LDLR, TMEM263, NEDD4L, MYO1C, GTF2A2, ALDH3A1, INSIG1, CHP1, CTR9, GALE, CRK, EFHD2, AKR1B10, H2AZ1, DTX4, GGCT, NRDC, TRAM1, TOMM7, EBAG9, EIF3M, ALDH1A1, AP3D1, COPE, SCARB2, ANTXR1, UQCC3, DDX1, CD46, GSN, ATF3, MMAB, PSMB5, CSDE1, EIF6, DAP, ZC3H13, HSPA6, PHB2, AP2S1, ID1, RAD23B, ATP6V1G1, SDR16C5, DYNLL1, DNAJC15, SEPHS2, SPTBN1, DSTN, MGST2, SLC6A14, MCU, CADPS2, SUMO2, KDELR2, FCGBP, PABPC4, LRG1, PARP14, OST4, PPDPF, TAF15, SORD, ECH1, FDPS, HLA-DRB5, BSG, ARPC2, TMEM165, FUT6, PSMD4, CRCP, ADAM9, HACL2, EEF1D, ADAR, MYL6, ATRAID, ALDH3A2, ACSL1, SERPINB1, HUWE1, SLC16A3, ACADVL, SCAP, PAFAH1B1, NUCB1, STAT1, HLA-DRA, VSIG2, CCT8, KIF1C, CRACR2B, REEP5, TMSB4X, ANXA4, DYNLL2, PRPF6, PPP1R11, BBX, TBL1XR1, MTIF3, AQP5, CYP4X1, EMC3, ISG15, CSTB, JUP, MDH2, SLC38A10, CCDC80, NAGK, ATP5PF, ACLY, ERG28, FBXW5, EXPH5, ATP2A2, HLA-DMA, EIF4H, PA2G4, SSBP1, POLR2F, ACTB, SPDEF, IFI6, ANAPC13, REXO2, SLC25A6, GRHPR, RHOV, UHMK1, PSMB7, YIPF5, PTMA, WARS1, ERO1A, RTRAF, EMP2, ELF1, HLA-A, MPZL2, EIF4E2, ERMP1, EIF1, ATP5PB, VGLL4, SLC31A1, PREB, JTB, LAP3, PSMD2, CYB5A, TTC9, TRIM44, PSMA4, TMEM33, CYB5R3, CNDP2, ATP5ME, MGAT1, CDC50A, LY6E, PLEKHB2, SCGB3A1, CAPRIN1, COMT, NUDT8, MLEC, LARP4B, MMADHC, DDR1, TRPM4, ATXN10, ARF6, LY6D, TXN2, SP1, LGALS8, ERLEC1, G6PD, KRT24, CASP4, FUT2, BRD2, CHMP4B, NAPRT, MKNK2, PIK3R3, BCAS1, AP1B1, SNRPD3, DIAPH1, TKT, KDM5B, USP22, LMO4, MATR3, STARD7, OAS1, TMEM50B, LRATD1, EZR, ADIRF, CCN1, HSPA1B, MESD, ATP5MJ, NDUFB2, BSPRY, UBXN6, TMEM160, ATP1B3, ASS1, NFIA, RAB5B, PIGT, ADAM10, RBX1, IQGAP1, IMMT, TMEM147, NDUFV1, DUSP1, TMEM123, VAMP8, CIRBP, ACOX1, MPST, SELENOF, MKRN1, PRKAR2B, COPS9, TRIM25, LAPTM4A, H3-3B, STUB1, TMT1A, CST3, TOX4, CANT1, NHP2, TAF10, CTDSPL, ARL4D, TFG, METTL9, RDX, PSMA3, DAP3, YIF1A, UTP14C, SLC15A2, SMG7, IER2, NFE2L2, MAP2K2, CTTN, ISCU, C1QBP, NME1, TSPAN1, NME3, FKBP1A, NDUFS8, NOLC1, KCNE3, MAL2, TRIM56, NDUFB3, CXCL17, SH2D4A, NDUFA12, ANKRD36C, RETSAT, PARP1, CNPY3, PRKAR1A, SEC31A, EMC10, CHMP1A, MYH14, ORMDL2, IFITM1, CENPX, SYTL1, NECTIN2, SPCS3, QSOX1, SZRD1, HINT2, AP3B1, METAP2, CBX6, ALDH3B2, PLPP1, CARD19, TXNDC17, TMED9, CNN2, PADI1, PLAC8, SHISA5, ACO2, ERH, MISP, HNRNPM, DDX24, LONP2, DNTTIP2, KIF5B, ATXN7L3B, LPP, RHBDL2, VSIR, GOLGB1, CMAS, ALOX15, RNF5, SSR2, AGPAT3, UNC93B1, KARS1, PABPC1, TIMM13, FXYD3, CREB3L1, NCCRP1, PSMD7, AMOTL2, MYL12A, SMC1A, DLG3, LSG1, ARPC5L, SREBF1, FUCA1, SPAG7, PDHA1, STT3A, CALM2, PI3, FAM120AOS, UBA7, CHL1, DENR, CDS1, VWA5A, SLC4A4, TMX2, OAS2, HS3ST1, COPS6, CAPZA1, DTX3L, TYMP, XBP1, EMC6, RAB3D, IQGAP2, ASRGL1, TMEM87A, TES, HPGD, TRMT112, POLR2L, ATP1B1, COPB2, PEA15, RNH1, DNAJC3, NDFIP1, NIPAL3, YBX1, LRP11, TPD52L1, LDAF1, C6orf62, FTL, CAB39, NDUFA2, ATP6V0E1, MACC1, NDUFS2, PPM1L, TMED2, SLC39A7, SYT8, HNRNPH3, LYNX1, GAA, SSR1, EBNA1BP2, SRP54, ANXA1, AKR1C2, RER1, TSPO, PDZK1IP1, SERPINB6, NSF, EIF4G3, MDH1, DYNLT1, ANAPC11, CCND1, RNF114, GNAI1, WNT7B, SYPL1, COQ4, KRT23, PFN1, CYCS, GPX4, TMC4, BCCIP, MSLN, UBE4A, CLTA, MDM2, TPM4, STX10, FAM32A, TMED1, ASAH1, PSMD14, DTX2, COX7C, DGCR2, XPO1, GADD45B, COPB1, CD36, ECPAS, PSME3, MID1IP1, RAN, C3, NFE2L1, MED8, TMEM259, PPM1K, BHLHE40, PSMA1, TIMM17B, MYH9, TNFRSF21, VGLL1, TM7SF3, POMP, COX5A, ADH1C, IMP3, DUSP23, NDUFS5, KIF13B, GNB1, PTGES, RBM8A, MRFAP1, GSTP1, BMP3, RAB25, S100A11, FOSB, ENTPD4, PLIN3, PRPF38B, VAPA, TRA2B, CNBP, PPP2CA, ATOX1, CD2AP, GFUS, CAPN5, CRYBG1, SCP2, HSP90B1, IRAK1, PSMC2, PPP1R15A, TM9SF3, BAG3, EIF2A, SCAMP2, DHX9, SMAGP, ZDHHC5, OCIAD1, NANS, ANAPC16, B4GALT5, RXRA, OSBP, SAMD9, MESP1, UBA52, PTTG1IP, GSPT1, VAMP5, ZFR, SEC11A, CTSB, MZT2B, EPB41L1, CYP1B1, THRAP3, PPP2R2A, EIF3A, HSP90AB1, TM7SF2, GALNT3, NDUFAB1, TRIR, AVPI1, CCDC6, DCTPP1, JUND, CNP, EPHX1, SAR1A, KIAA0319L, HSPA5, RAB7A, GNG12, ATP5PD, TMEM141, SMIM14, ATIC, RHOC, TFCP2L1, NUCLEOLIN, HADHA, ATP1A1, PRRC1, DNAJB2, PGK1, BAG6, POLR2I, SMIM22, SARAF, TLN1, PSMC3, KHDRBS1, IFNAR1, ILF2, CFB, ABCF1, RBCK1, RGL2, CAPZB, P4HB, POLDIP2, SGPP2, EIF3L, B2M, CDKN1A, NPC2, PGLS, ARL1, NOL7, SURF1, PPT1, ATP5MC1, SSB, ESRRA, SF3B2, PRSS8, RBBP9, PCYOX1, XRCC5, TMEM167A, NDUFS7, RTF2, UQCRQ, SMARCA4, RALBP1, SLPI, SRP72, CNIH4, DNAJB1, ANTKMT, NDUFB11, SPINT1, LAPTM4B, H2AJ, TMF1, HSPH1, MICOS13, G3BP2, NSD3, IFI27, CDC50B, EIF3H, CHMP5, HP1BP3, CORO2A, FOS, ATP5IF1, ARFIP1, GNPNAT1, CDC37, MAOA, YIPF3, SF3B5, GCHFR, EFEMP1, CSTA, CDCP1, DSP, DNAJA1, CHCHD10, GNAQ, ARCN1, ELL2, KLF6, UQCC2, YME1L1, HNRNPA2B1, EIF3B, RNPEPL1, CDH1, S100A14, CCT4, IRF7, MYO5B, SAP18, ALAD, ACTR1A, CFH, UBE2Q1, NUCKS1, SH3BGRL3, EIF4A2, BAG1, DUOXA2, CXADR, HSPA4, NDUFB10, PSMB2, LRRC59, EPHA2, PITX1, EGR1, PAPSS1, GOLGA3, DNAJA4, JPT1, SIX3, ATP6V1F, STOML2, CISD3, RRAGD, MAPKAP1, PRKAR2A, PUF60, COX4I1, HIGD2A, LRPAP1, FTH1, TRIM8, PPP1R7, HES1, DNAJC10, SMARCA5, SMARCD2, SEC63, S100A16, CLDN4, EBP, SEC13, FAM120A, FAM3D, S100A8, CSRP1, MYDGF, SKP1, JUNB, SERTAD1, UQCRH, ZBTB38, GUK1, CCNI, ATP5F1B, TST, VPS25, MVD, EIF2S1, COX7B, TALDO1, MCL1, NUDC, CEACAM6, UBB, FAT1, RTN4, LASP1, MFN2, PAFAH1B3, LGI1, STEAP4, AHR, GDF15, TMED10, TOB2, APEH, C11orf58, NAV1, LDHB, COA3, SEC24D, MFSD1, RAD21, CD47, SPINT2, ENSA, CREB3, CLTB, DSG2, ATP5PO, FAU, UBXN4, FBP1, UBE2J1, CPD, NDUFS3, WIPF2, TOMM70, LGALS3, ADIPOR1, MUC20, TMBIM1, TAGLN2, WNK1, BDH1, CAP1, RASSF7, GBP3, RIMS1, GMPPB, SOX2, C19orf53, TEX264, UQCR11, ATP5MF, RND3, RSU1, ATP5MC3, SPATS2L, GTF2F1, ATF6, PCDH1, RAB2A, CD9, GOLGA2, C1orf116, SEC23B, ALDH2, HSPA9, TRNP1, GNAS, CCDC47, SERINC1, FBL, SCD, EIF3G, SLFN5, SLC25A11, TCF25, TMEM50A, FLOT1, ARGLU1, ATP5F1E, CCT7, IL6ST, NDUFC1, DEDD2, MANF, CCT6A, PRDX3, TCP1, ERBB2, ARHGDIA, ARID5B, RPN2, HNRNPF, GSTK1, UFC1, HNRNPC, CTNND1, OAS3, ZC3H15, RAB8A, NUDT5, STAT3, PSMB9, S100P, PARP9, TMX4, PPP1CB, BACE2, FKBP3, RSL1D1, IFI44L, GSR, TRIM16, RNASE1, UGP2, S100A9, TSPAN13, CALR, SEC61A1, B4GALT1, CLIC1, SCPEP1, UBE2N, KLF3, CHD3, GPX2, VMO1, TMEM59, GOT2, UBQLN1, EPAS1, EIF5, ATP5MG, UBE2D2, EDF1, AP2M1, SEC61B, SNRPC, LITAF, ACTN4, HSD17B10, USO1, GRB2, CHMP2A, ANXA5, ARRB2, RAB14, MUC21, CTSD, EPS8L2, RARRES1, CLSTN1, EEF1B2, TMCO1, BTN3A2, PSMD1, TBC1D5, IL13RA1, LRRC8A, WDR83OS, PDIA3, DDX49, COPZ1, FKBP4, VAMP3, MIEN1, ATP5MK, FAM107B, PPL, ITM2B, SLC44A4, HOMER2, PRDX2, ANXA2, SLC3A2, FUT3, SREBF2, SAR1B, XAF1, TMED3, DNAJC21, ATP10B, PJA2, CCT2, UBE2L3, MXD4, S100A13, PON2, ACBD3, NQO1, FASN, CYP4B1, BCL2L1, SCAMP3, COX14, KRT7, SRI, DUSP3, SCAND1, XIAP, CDK10, IPO7, SYNGR2, HDAC1, GALNT7, KIF21A, TSTD1, SDC1, ATP6V1D, TMCO4, MEA1, GPAA1, CD164, RCC2, IRF2BP2, POLR2K, PDAP1, WDR1, PLPBP, GAPDH, TM9SF2, NDUFV2, GOLPH3L, CCNO, CTBP2, ATF7IP, HYOU1, HADHB, CCDC186, LAMP1, CHCHD1, GOLM1, HTATSF1, HSBP1L1, UXT, CYP2A13, GORASP2, KRT19, NEBL, TSR3, LDHA, LGALS9, MPC1, SLC27A2, SDHB, PLEKHJ1, IRF1, PLSCR1, AQP3, PQBP1, TCEA3, ITGB1, ERP29, PLEKHS1, FHL2, ECE1, SPCS1, FNDC3B, CLTC, SAA2, APEX1, TXN, SACK1D, SRPRB, ST6GAL1, NIPAL2, SFN, ZKSCAN1, UQCR10, RDH11, HLA-C, BLVRB, CPPED1, ARL6IP4, JPT2, RNF181, DAZAP2, CRYM, PAM, COX6B1, SSNA1, DPM3, THEM6, UBL5, IDH2, ARHGAP1, TAPBP, UBXN1, CRELD2, SND1, IFITM2, LYPD2, UBC, DHRS3, HSPA8, PLPP2, NIBAN2, STATH, NOSIP, TCTA, CCT3, ANP32A, DEGS2, KTN1, HSPE1, COX6C, CSNK1A1, DHCR7, GHITM, BPIFB1, HK1, BNIP3L, TRIP6, DDX6, ADH7, TUBB, SQSTM1, CMPK1, HACD3, SYNCRIP, BRK1, AKR1C1, CAMK1D, RAB1B, LYPD6B, PRDX4, NDUFA8, SLC16A7, B3GNT3, ACAA1, PRSS23, EIF4EBP2, HMGA1, UBE2H, DDX17, SOCS3, EPS8L1, C6orf132, GLTP, KRT8, WASF2, NUP50, NT5C2, PTPN13, MAGED2, SF3B1, LYN, CBX5, TPI1, TSLIG3A, ACTR1B, DHCR24, TUBB4B, SCEL, IL1RN, CLCN3, CLINT1, NAP1L4, TCIRG1, TMEM179B, DMAC1, S100A4, PSMD11, TMEM54, LAMP2, FAM174C, ANKRD17, EID1, ATP6V0B, NDUFB8, TTC3, LARS1, EIF5A, NIBAN1, FBXO34, VCP, GOLGA4, FOXA1, UAP1, PDCD6IP, EMC7, SON, NDUFA6, H2AC6, NHERF1, FBLN1, TRIM14, ADGRF1, HLA-DRB1, KRT6A, ASCC2, KRT10, AMD1, TIMMDC1, PDXK, UBE2R2, DDIT4, ARPC5, GLRX, RALY, RMDN3, TMBIM4, MSMO1, SLC16A9, RAI14, MARCKS, HLA-G, CALM3, AP1M2, NR2F2, MAGED1, NACA, ALCAM, ZNF106, DYNC1H1, DNAJC1, ZNF185, TMEM205, YIPF6, CALU, CCT5, PERP, SERF2, RPN1, NDRG2, CDC42, PTP4A2, OAZ1, CCDC69, PRDX5, TSPAN14, CHMP3, DNAJC8, ARPC3, ARF1, PFKP, MIA3, MCRIP2, KLF4, AZGP1, TRIM26, VPS28, PRELID1, PTPRF, CCDC12, PLXNB2, F11R, PDHB, LSM3, HSD17B4, PSMD3, APRT, MBOAT2, PSMA7, ATP6V1A, TAP1, ENO1, COQ9, ANXA7, AGR2, STIM2, STAU1, COPA, ARFGEF3, SAA1, ETF1, LSM4, RDH10, SCNN1A, PSMD13, BUD31, ALAS1, MAPK13, MUC1, EIF3D, COX8A, YY1, SELENBP1, PDCD4, PPP1CC, LAMTOR5, ANP32B, SLC25A1, ERLIN1, DDX21, EFCAB14, SLC52A2, UQCRB, TAF7, SAMHD1, MVP, ALKBH5, SLC2A1, LCN2, AIP, GLUD1, ACTR2, PROM2, EIF3J, GTF3A, EIF4G1, SYAP1, RABAC1, TRIP11, LARP1, PSMB6, EIF5B, CHMP1B, PPA1, EIF4G2, CAPN13, G3BP1, SNF8, PPIC, TOMM20, RNF145, SELENOS, ZDHHC3, BTG1, ADGRG1, ACTR3, KRT18, CAND1, GPI, TRIM2, PHACTR4, GABRP, EIF3I, PSMC5, UROS, SLC66A2, HAX1, LMAN2, LPCAT3, VCL, C19orf33, NARS1, SMC4, NDUFS1, CERT1, CYP2J2, SLC1A5, SELENOK, CD151, SPTLC2, MECOM, DNPH1, KRT4, FARSA, BRI3, SERBP1, ARPC1B, YWHAB, CAST, ELOF1, SDF2L1, PTBP1, ELOB, ICMT, RSRP1, EIF2AK2, CNOT1, UGCG, LIMK2, SSRP1, ALDH1A3, DUOX2, MON1B, SELENOH, STK39, ARLN, EDEM3, KPNB1, CBR1, GLUL, GMDS, PSMA5, PYGL, BAD, PTOV1, SSR4, ERN2, TACSTD2, MLPH, ARHGAP35, ROMO1, VILL, GPT2, APOL6, SGK1, SLIRP, GM2A, TRIOBP, PSMB1, RAB10, GPD1L, TNFAIP2, HERC6, HLA-B, SCGB1A1, SRD5A3, TNFSF10, RHOA, GIPC1, ARPC4, IDI1, ZNFX1, HNRNPAB, CREB3L2, AHSA1, TMPRSS4, ALKBH7, CALM1, NAA20, PRDX1, ATP5F1A, CYP2F1, CFL1, MGST1, TXNIP, ACTG1, ADD3, RAB11FIP1, ZFP36, JAK1, DUT, CTCF, NDUFB4, MT2A, LMNA, SUMF2, EIF2S2, RNF7, MORF4L2, FIBP, PRRC2B, NFAT5, PKM, ATP5F1C, GPRC5A, ACOT13, SCAF11, CIAO2B, ARF3, SDF4, LSM7, ZMAT2, PSMD8, NDUFA1, NAA50, AHCY, ERLIN2, FKBP2, ABLIM1, NPM1, LLGL2, BCL2L15, GALNT1, HTATIP2, GNG5, STK24, TRIM29, WFDC2, PRPF40A, CANX, SURF4, DBNL, RAB5IF, IP6K2, PSENEN, TUBA4A, STIP1, SH3GLB1, ZBTB7C, SLC35A4, SERINC3, HLA-F, AZIN1, LGALS3BP, AGL, UBE2L6, CHTOP, IDE, RTN3, REX1BD, ECHS1, CFDP1, PPCS, PFDN5, GPRC5C, SRP14, IK, PTAFR, ADI1, HNRNPK, DCXR, ETFB, TMEM208
Column: mmc3.xlsx-Goblet_Cells_all-Unnamed_6

Genes (41): ABR, TFCP2L1, CHD6, IFI27, RBM5, TCERG1, SCIN, KMT2C, TACC2, VPS13C, LAMA4, PTPN21, MUC16, AKAP13, AHNAK, NUMA1, GNAS, AKAP9, DCDC2, SLC29A1, DST, OBSCN, GOLGB1, RARRES2, SRRM2, DGKI, ATP2A3, LUC7L3, NKTR, BRWD1, CHD2, TCF25, CHD4, MTSS1, SYNE2, HIPK2, PATJ, RABL6, GOLM1, PSD3, CENPC
Column: mmc3.xlsx-Ionocytes-Unnamed_6

Genes (17): CSF3R, FCER1G, SIRAL2, PLIN2, SERF2, FTL, CLEC10A, CAPS, SRGN, BEST1, AOAH, JAML, LRRK2, CD63, FTH1, CTSL, ATG16L2
Column: mmc3.xlsx-Macrophages_all-Unnamed_6

Genes (11): MUC4, TPT1, ABCA13, RIMS1, SPRR3, IFI6, ALDH3A1, UPK1B, MSMB, TNFAIP2, ALDH1A3
Column: mmc3.xlsx-Secretory_Cells_all-Unnamed_6

Genes (93): GAN, GNE, S100A8, CEACAM5, PRSS3, ARHGEF12, TYMP, ATP1B3, FTL, UBL3, S100A4, ATP1B1, H2AZ1, KRT16, DDX3X, AKAP9, RANBP9, SLC38A2, PDZK1IP1, TP53INP1, COXFA4L3, ABCA13, LRRFIP1, EEIG1, WDR26, DSG2, CPEB4, HECA, LDHA, BEST1, DAP, ARHGAP5, DHX32, APP, LRATD2, SPTAN1, ANKLE2, CRIM1, TMEM160, GLS, TRIM2, PKM, IFI27, KDM5B, C3, TSPAN1, SAA2, CCNG2, USP38, FCGBP, CNN3, IFI6, BAMBI, AKR1B1, KATNBL1, TOB1, MAPKAPK2, AQP3, ISG15, IFRD1, PRRG4, SERF2, S100A9, GLUL, TIMP3, RNF19A, PHACTR2, B3GALT5, SLC5A3, VMO1, TMSB10, VWF, PPP1R15B, VEGFA, IDO1, ZBTB38, SAA1, RALA, AGR2, TXNIP, FAM107B, CXCL17, YOD1, EHD1, GSPT1, RPTN, GDE1, AHNAK, MTPN, NIPAL3, LCN2, PHACTR4, PARD6B
Column: mmc3.xlsx-Squamous_Cells_all-Unnamed_6

Genes (30): SLA, NACA, FLNA, SPTAN1, HSPA1B, DYNC1H1, MYCBP2, HERC1, SPN, SRRM2, ITGAL, DDX3X, SYNE1, DNAJB1, AHNAK, MACF1, HLA-E, NLRC5, SUN2, TXNIP, ITGB2, ANXA1, HSP90AA1, SNRNP200, HSPA1A, HSPH1, RNF213, HUWE1, CYFIP2, ARHGEF1
Column: mmc3.xlsx-T_Cells_all-Unnamed_6

Genes (253): ATP5ME, CD74, KRT7, TSPAN13, NCOA4, RARRES1, HDLBP, CTSB, RAB25, IFI27, CALM2, B4GALT5, ATP5F1B, TMED9, PGK1, TMSB10, PRDX5, SSR1, IFI6, S100A8, LY6E, UBC, SRI, ARL1, ATP5MC2, KRT18, CCDC80, JTB, EPAS1, HSPB1, CFL1, COX7B, COMT, KRT8, AGR2, HSP90AB1, TUBB4B, CCDC69, HLA-B, FDFT1, MSLN, RAB10, HSPA8, HLA-DRB5, GALNT7, FAU, CST3, GOLM1, HSPH1, AQP5, SLC25A5, CREB3L1, NR2F6, ADH1C, ECH1, NDUFB7, HSPA1A, PRSS23, OAZ1, HSPA1B, CHL1, KRT19, ERP29, NDUFS7, CAPN1, IFITM2, TOP1, SLC15A2, EIF4G2, UPF1, NIBAN1, FOS, CD36, PLEKHS1, KIF5B, CAPN13, GLG1, ECHS1, SREBF1, ATP5F1E, KCNE3, CUTA, EDF1, AKR1A1, DHCR24, DTX4, GABRP, ENO1, NDUFA6, CDC42, LGALS3BP, JUN, NQO1, PDIA3, ACSL3, DCXR, CREB3L2, COX6B1, DBI, STARD10, HSP90AA1, CSTB, RPN2, SCAMP2, TXNIP, PSCA, GSTA1, GPX2, GUK1, SYNGR2, YBX1, A4GALT, RNH1, MSMB, FXYD3, ATP1B1, NANS, PKM, HNRNPC, NUCLEOLIN, HSPA5, CTSD, ST6GAL1, NUCB2, HLA-A, SERF2, ASRGL1, YWHAB, F3, CYP4B1, STEAP4, FOSB, NDUFB2, UBA1, GLUL, NHERF1, EEF2, NUCKS1, FBP1, MLEC, BAG1, PPDPF, LDLR, GDI2, ANXA2, VAMP8, ARF1, GOLGA4, UQCR11, PERP, GSTK1, TCEA3, CD24, TSPO, H3-3B, ALDH3A1, JUND, TSPAN1, TMBIM6, SEC61A1, ALDH3A2, COX5B, SOX2, UQCRH, TPI1, COXFA4, CDK2AP2, CYP1B1, C3, SCD, PIK3R3, HINT1, GRN, IFITM3, TTC3, EIF4G1, NDUFS5, UBXN4, SARAF, FAM3D, PPIB, SMDT1, UBB, UQCRQ, CALR, ATP5F1A, OST4, CAPNS1, ST6GALNAC1, FUT2, PABPC1, TUFM, ASCC2, TKT, HLA-C, GSTP1, DYNLL1, SORD, CPD, DEGS2, SSR4, EPRS1, CCNI, S100A6, S100A9, BLVRB, HLA-E, VMO1, PDIA6, ENSA, FAM107B, GOLGB1, SELENBP1, NDUFB10, CXCL17, SEL1L3, RACK1, SERP1, KTN1, EIF4A2, TUBB, MDH2, UBA52, XAF1, CYP2F1, MX1, GFUS, FLNB, TRIM31, CNDP2, COX7C, TMPRSS4, XBP1, TUBA1B, FDPS, SNRPD2, PSAP, COX8A, PTPRF, UQCR10, GAPDH, CANX, COX7A2, P4HB, HSP90B1, S100P, ASS1, LYPD2, RBM47, TAGLN2, ATP1A1, SERPINB3, SDC1
Column: mmc3.xlsx-AZGP1_high_Goblet_Cells-Unnamed_6

Genes (8): PLAAT4, HLA-DRB5, SAA1, HLA-A, IFI6, SCD, CALR, IFI27
Column: mmc3.xlsx-AZGP1_SCGB3A1_LTF_high_Goblet-Unnamed_6

Genes (25): SCO2, DPY30, ADH7, TNFAIP2, CFAP70, TXN, PIGR, ALDH3A1, ADGRF1, BTNL9, GSTA1, HLA-F, CHST9, CP, WDR6, PROM1, ETV6, TSPAN19, ABCA13, TBC1D8, ALDH1A1, GSTA2, WDR27, PLAC8, PRDX1
Column: mmc3.xlsx-BEST4_high_Cilia_high_Ciliated-Unnamed_6

Genes (11): GNAS, GPRC5C, SLPI, WFDC2, TPT1, PLEKHS1, ABCA13, LCN2, SAT1, ARG2, SLC25A3
Column: mmc3.xlsx-BPIFA1_high_Secretory_Cells-Unnamed_6

Genes (12): HLA-C, ABCA13, IFI6, IFI27, HSPH1, TBC1D8, HLA-A, SFPQ, DNAH5, CD74, GSTA2, HLA-B
Column: mmc3.xlsx-Cilia_high_Ciliated_Cells-Unnamed_6

Paper: PMC8299217 (part 3 of 4)
